Gene lists read by software from the paper's tables and supplementary files (Rummagene). Names were converted to human gene symbols, whatever the organism studied; row order is not kept.

Genes (57): GRIA4 PIEZO2 BMPER EVC2 DDX25 NR2E1 TRPS1 NPBWR1 XKR4 SYNDIG1 EYA4 LHX4 GRIK2 OTX2 RAP1GAP2 CACNA1B DEPTOR IGLON5 CIITA BTBD19 ZNF783 PRRX2 PUS3 RAB30 DAW1 ZFPM2 ROBO3 MYO9B SPRED2 SLC35F1 CD40 GSN BOLL LHX8 SLC6A3 ATP6V0A1 CPED1 VSX1 HMGA2 CMSS1 SCRT2 ME3 WT1 SNX18 STAG3 COL9A2 LSMEM1 PLXNA4 FOXG1 EIF4EBP1 PITX2 PRDM14 SIM2 EVX1 GCM2 GRIN1 MSC
Column: Data_Sheet_1.docx-6-Gene_symbol
Caption: (median age: 60 years) and 262 in the low-risk group (median age: 54 years) (**Supplementary Table S1**)  Click here for additional data file

Paper: PMC7358612
